Paper: PMC11416236
Source: Rummagene, which extracts columns of genes from supplementary tables. Genes are given as human symbols even where the study used another organism, and not in the table's order.

Column: mmc1.xlsx-NF-Gene_id
Genes (424): GNAI3, RMC1, CDC16, OSTC, IPMK, NEK4, ABCF1, ANAPC11, XPO7, RFNG, TIGD3, ILK, RWDD1, PLXNB1, VDR, UBE2B, FNTB, PHF20L1, QSOX1, ZSWIM7, SMNDC1, SERPINE1, MOCS2, STK17A, BCL2L1, HILPDA, LIX1L, ING3, CGGBP1, AATF, VPS18, GCC2, SOS1, BRAF, TRA2B, ADAM10, CAMTA2, ANKRD10, APAF1, NSUN2, MAML1, SHC1, CCND3, VRK3, ZMAT3, ATG16L1, PAFAH1B1, ERN1, MYO9A, THEM6, CASP3, YPEL5, CROT, FGFR2, PMAIP1, TMEM167A, TNFRSF10C, POT1, BSG, SERBP1, CAPN15, TFDP1, ADRB2, PLEKHO1, AIF1L, GADD45B, SPTY2D1, RASA1, ATL2, TEFM, INTS6, ISOC1, SCAND1, FAS, ARV1, KSR2, SKP1, VPS26C, ROCK1, BBS10, RASGRF1, RHOA, BPNT2, SENP1, CBX3, CASP9, YWHAZ, CLCN6, FNIP2, CHD2, UBE2E3, CBFA2T2, ARNT, ADAM9, ADIPOR2, LYST, TP53, MIER1, SAP18, PBX1, NDUFV2, TUBG1, LCK, C2CD5, SIK1, CDC25B, PPM1J, CCNG2, CDKN2A, COPS6, CDKN2D, ITPR1, JAK2, CRY1, PPP1CC, ABITRAM, IK, SENP7, CLDND1, ING2, SERPINB5, NME1-NME2, TDP2, ARAF, TPM1, PNN, CUL2, FNTA, CTU1, KRTAP21-1, YTHDF3, SIRT2, ERLIN1, NUDCD3, PERP, MCU, SYNRG, LSM4, MBD1, ATP11B, AASDHPPT, POU2F1, HEXD, RSRP1, ZNF292, CHRNA7, CTDSPL2, ARHGDIA, RIT1, SEPSECS, ASAH1, TSTD2, TUFM, DCAF8, XTBD1, MED8, NCAPG, CCM2, HNRNPM, GNA13, OBI1, HDIP1, NME1, MAP2K1, USP25, PRKCE, GLS, AP2M1, CDK7, TMEM123, DYNC1H1, MANF, HSPB6, ELMOD3, ANAPC5, SAR1A, ZNF385A, REL, CASP8, ANAPC15, DPEP2, NUDT21, PLPP2, PIK3R3, SMAD2, ATL3, MBD6, RASA2, MCM8, VAV2, NDUFB5, RCHY1, ZDHHC5, CHMP7, SWT1, EED, RPL27, FBXL3, UAP1, MET, TTLL5, POP5, ENY2, SFXN2, IMMP2L, ATR, PPHLN1, PARP8, ERP29, CHEK1, AFTPH, ZMPSTE24, CDK4, SPRED1, CAMLG, SND1, SIRAL1, SPCS3, PHLPP1, NPFFR2, PKN2, TRIP12, NME2, NF1, TNFRSF10A, AKTIP, TP53I3, GORAB, E2F5, CNTN4, INSR, CLPB, FAF1, ABCD3, TFDP2, UGGT1, SOS2, CAPN7, SHC2, CDC25C, GPI, TTF2, IGFBP3, CKS1B, CRLF3, EGFR, ABL2, TCTN3, NRIP1, GOLGA2, ID2, ALK, AFDN, MPP7, CDC26, EIF2AK3, SAXO6, E2F6, EXOSC9, GGA3, DDX18, SESN1, TMEM170B, PLEKHB2, NUP98, DNAJC7, STARD6, MTCH2, SNX17, STXBP3, DPH3, PRKDC, AMN1, FZR1, CDK19, TMEM9, CD82, INIP, RPS21, PUM3, KCTD10, LCORL, ESYT2, TBPL1, SKAP2, LARP7, DNMBP, IGF1R, SVIP, FYN, MTRF1L, DHRS13, APIP, GHITM, MDM4, COA5, PIK3CD, TM2D3, CLASP1, SLK, HMGB1, CREBBP, CRYZL1, FUT8, BBS9, FCHO1, RIPPLY2, SESN3, CRIPT, PYURF, PIGF, POLD2, XPR1, PDGFRB, YWHAB, BABAM2, CDC27, AVL9, ERF, PAIP1, PPP6C, COG1, TMEM250, NTRK1, GADD45G, ANAPC7, PPP1R13L, IREB2, EBAG9, ZNF277, CUTA, DAG1, TBC1D20, CPSF2, ABL1, DNAJC14, ATM, ABHD17C, EHD4, ECT2, TMEM203, PLAG1, PAPSS1, XRCC4, LSM2, PIK3R1, IGF1, LDB2, ASNSD1, NDST2, VAMP3, SIAH1, SUFU, SHC4, PPME1, RABGAP1, CBLB, BPHL, INTS9, CCNT2, TBK1, PDE7A, CDC25A, DAB2IP, HACD2, NTRK2, VAV3, NUDT3, ZMYM6, RASAL2, CDC14A, RAC1, TSC2, SNX5, CCNB2, RPE, KSR1, TMEM9B, SUZ12, BCL2, RBM7, SPRED2, PSMG1, ANLN, TMUB2, SCRIB, CD247, DDB2, TUBGCP3, CRK, PHF12, UQCRQ, RAP1B, ERBB3, SYNCRIP, METTL25, ANAPC13, RAPGEF1, CAND1, EID2B, WEE1, TRAM1, TAOK2, LAT, FGFR1, NDUFA2, GRB2, UBR5, FOXJ3, SOCS4, APBB3, FAM91A1, IKZF5, PBRM1, ERBB4, RASGRP2, CDKN2C, SPRYD7, CDC14B, TAF7, DCAF13, EAF2, ZNF25, NFAT5
